Gene lists read by software from the paper's tables and supplementary files (Rummagene). Names were converted to human gene symbols, whatever the organism studied; row order is not kept.

Genes (14): TUT4, POU2AF1, OXTR, CLDN11, BRCC3, RP1L1, DKK1, BLID, DYSF, SFRP1, AAK1, ACTG2, DKK2, PCDH9
Column: CAM4-13-e6992.nxml-TABLE_1-Gene_symbol

Genes (159): MMP16, COXFA4L3, C16orf78, POU2AF1, SLC9A7, NET1, TRABD2A, SEMA3C, BMP6, NTSR1, SNCA, RNF182, FABP5, CCBE1, HOPX, TPPP3, ITGA6, ESX1, NR5A2, BTC, ENTREP1, AMZ1, PIK3R5, RAB3B, CFAP97D1, ACKR4, KRTAP2-3, E2F7, MS4A14, MALL, GPR4, KCNJ2, RGS7BP, HBEGF, EGR1, MEAF6, DKK1, KRTAP1-5, APCDD1L, FAM20C, CLDN1, LAMA1, MARCHF4, DYSF, NALCN, CST1, MMP1, HPGD, ARSI, LRATD2, ENO2, SLC14A1, RTN4RL1, FCRL1, OXTR, CXCL11, KLF4, BLID, KLK10, POSTN, BMPER, SH2D5, MTSS1, BEX5, CPNE9, DPF3, S100A16, KCNK12, STC1, TMEM100, AAK1, NGEF, AK4, ROBO4, ABCA3, CATSPERH, KRT19, CLDN11, TNFSF18, MYBL1, QPCT, PLPP4, KCNJ15, AREG, HOXD1, NHS, TNC, CLDN16, EBF3, DKK2, FOS, WNT16, CSF2, CCL26, PTGFR, SOCS2, CFAP46, RP1L1, ANGPTL4, CCL2, STMN2, KCTD4, ENPP2, SOX9, ADGRG1, STRIP2, CCDC81, HMGA1, IL18, NEK10, SPOCD1, RAB27B, DRD2, CST2, IGFBP3, ATP8B4, AHNAK2, SFRP1, CXCL8, BARX2, S100A7, EDNRA, NEURL3, IL33R, CCDC68, BDKRB1, HES7, RGCC, KCNN2, HMGA2, BRCC3, MMP10, VEGFC, ACTG2, HID1, MPP4, JAM2, SERPINE1, KYNU, HLA-DQB1, RGS1, PCDH9, LIF, IL13RA2, MBP, NOG, MLPH, TUT4, F2RL1, CD69, IL6, FGF13, MS4A7, KRT34, KLF2, PFKFB3, KIAA1217, LY6K, CXCL10
Column: CAM4-13-e6992-s001.xlsx-Sheet1-upregulated_GeneSymbol_NF_control_vs_NF_co-culture_with_cancer_organoid_n_217

Genes (322): SMCO2, PHGR1, VEGFC, RGS1, WNT16, PACSIN3, RPS6KA2, CNTNAP5, NR4A1, MDFI, LIN7A, ANKRD37, PTGFR, MLPH, PLA2G4A, SAT1, CCL2, ABCA6, PLEK2, CX3CL1, LRRC36, NPPC, KRT19, UBE2E2, MAP7, CEMIP, C4BPA, MAFF, CXCL1, HAPLN1, CCDC172, TESMIN, ATF3, IL18, KRT79, TNFRSF1B, ARL4C, SSX3, SLC4A9, RGS6, NALCN, CHI3L1, PRSS8, OTOG, NET1, SLC14A1, MMP10, SMOX, KLF2, HBEGF, HLA-DPB1, RRAGD, CATSPERH, ATP8B4, TM4SF4, LRRC38, STC1, IL17RD, VNN1, CXCL6, CSF2, LEPR, RAPGEF5, HPGD, SOCS2, QPCT, CREB5, EDNRA, LAMB3, KIAA1217, ADORA2A, SLC16A6, HES1, KLF4, PPM1J, CADPS, ENTREP1, IER5L, GLYCTK, BMP8B, ZNF160, IGFBP1, KLHL23, TMEM100, LGALS4, XKRX, ST6GALNAC2, USP53, RGS9, FOS, MALL, TNC, TMEM35A, PRKAA2, PPFIA4, CLDN4, NR5A2, POU2F2, LTBP1, IGFBP3, SH2D1A, ACKR4, AMZ1, RASGEF1A, RGCC, C11orf91, C2CD3, MS4A14, TREM1, MBP, IL13RA2, S100A16, FAM228A, C1orf54, HID1, MTSS1, NPY2R, FMNL3, APCDD1L, NMUR1, AAK1, TCEAL7, CLDN16, IL1RN, RIMS2, GLIS3, CHAC1, MPRIP, PDK3, FAM131B, FBXL14, G0S2, PDE6B, CCDC68, FXYD3, NEURL3, ESX1, HS6ST2, CLDN7, ELFN2, RHOH, TSKS, HCN2, HOXD1, IER2, KYNU, FABP1, MYEOV, MMP1, CST1, LY6K, RAB27B, BIRC3, MMP3, NCF2, RASA4B, TFF3, IL24, PTPRF, HMGA1, HES7, COXFA4L3, RAB3B, PRR32, SERPIND1, IL6, KCNN2, LCN12, LAMA1, CAMTA1, KRT6A, SERPINE1, ABCB4, WSCD1, KRTAP1-5, AREG, CDH13, ACTR3C, BMP6, FABP5, CNNM4, NTM, GRIN2A, DMD, BMP8A, FOSB, SFRP1, OTUD6A, EYA4, SLC24A4, HYCC1, TPPP3, TMEM156, AK4, JAM2, PRKACG, CLDN11, MS4A7, PIANP, TMEM225B, S100P, ARHGAP25, CLDN1, NOTCH3, IL33R, SPATA22, ENO2, CD3E, IL1B, S100A1, MT1F, CXCL2, DUSP1, NHS, ARHGAP44, KLK6, FNDC11, SPINT1, COL4A6, POLR1A, CXCL10, PRDM12, FAM135B, HYAL1, HMGA2, CLEC19A, FGL2, STMN2, IER3, CCR1, CA5B, NTSR1, ESAM, PTGDS, FMOD, CST2, CXCL8, ROBO4, CYTH4, ODAD1, S100A14, EBF3, HMSD, TRABD2A, NUAK2, PDLIM3, HIPK4, MT1H, BDKRB1, SLC6A12, F2RL1, EGR1, SPRR1A, PLAU, CACNG6, CD1D, NFXL1, PRRX1, MEAF6, SLC68A1, PCK2, TNFSF18, PDCD1LG2, POSTN, NR1H4, ADAM8, APBB1IP, BHLHE40, SLC9A7, SOX9, LRATD2, TRIM6, SEMA3C, KCNK12, MT1M, NRP2, SPRY2, SERPING1, PLPP2, MYO1F, TRPM6, MT1X, CCBE1, CD69, SLC20A1, GPR4, HMCN1, C16orf78, FAM20C, ITGA6, RND2, PTPRH, GIMAP1, NR4A2, NEK10, IL10RA, CMKLR1, RASD1, DLL4, PDE2A, LIF, PERM1, SLC10A1, CCL26, PARM1, ABCA3, RBM24, HOXB8, SPOCD1, MT1E, KRT34, PTGFRN, ARSI, NGEF, HOXB9, CDK13, IRX2, PCDHA1, ADGRG1, TCIM, SPARCL1, CXCL11
Column: CAM4-13-e6992-s001.xlsx-Sheet1-upregulated_GeneSymbol_NF_control_vs_NF_co-culture_with_adenoma_organoid_n_431

Paper: PMC10854454
